Source: Rummagene, which extracts columns of genes from supplementary tables. Genes are given as human symbols even where the study used another organism, and not in the table's order.

Genes (6): AKT1, TRIM13, HSP90B1, GAPDH, HSPA5, XBP1
Column: 408_2024_753_MOESM1_ESM.docx-1-Gene

Paper: PMC11541378
